Paper: PMC8180059
Gene lists read by software from the paper's tables and supplementary files (Rummagene). Names were converted to human gene symbols, whatever the organism studied; row order is not kept.

Column: 12864_2021_Article_7730.nxml--Category
Caption: peptide, and the false discovery rate (FDR) of the peptide and protein were < **1**  The top 20 of up-regulated and down-regulated proteinsUpSLIRPAlpha-2SOAT1RPS27ASERINC1SNRPCGPX4SH3BGRL3FIP1L1PSIP1LGALS1IRF2BPLCERS5TRAM2MBNL1CRTC2TIMP2SRSF10DAPDownECE1AIF1LNEXNMAP3K7CLCOMMD5TNNI2DUSP27CKMSYNCGPRC5CFBLN1TNNC1CSRP3TPT1MUSTN1TNNI1LDB3TNNT2GTF2F1
Genes (36): AIF1L, CERS5, CKM, COMMD5, CRTC2, CSRP3, DAP, ECE1, FBLN1, FIP1L1, GPRC5C, GPX4, GTF2F1, IRF2BPL, LDB3, LGALS1, MAP3K7CL, MBNL1, MUSTN1, NEXN, PSIP1, RPS27A, SERINC1, SH3BGRL3, SLIRP, SNRPC, SOAT1, SRSF10, SYNC, TIMP2, TNNC1, TNNI1, TNNI2, TNNT2, TPT1, TRAM2
